Gene lists read by software from the paper's tables and supplementary files (Rummagene). Names were converted to human gene symbols, whatever the organism studied; row order is not kept.

Genes (9): CA2, CA4, CA3, CA5A, CA9, CA6, CA7, CA8, CA1
Column: 40691_2022_Article_323.nxml--Unnamed_0
Caption: and reliability, as well as content, convergent and discriminant validity are assured (see Tables **6**)  Internal consistency and convergent validity: co-creation activitiesFactor 1(CA)Direct co-creation with the companyCA4CA6CA8CA9Factor 2(CA)Co-creation with other peopleCA2CA5CA7

Genes (7): CA2, CA9, CA7, CA8, CA4, CA5A, CA6
Column: 40691_2022_Article_323.nxml--Factor

Paper: PMC10038700
